Paper: PMC2900289
Source: Rummagene, which extracts columns of genes from supplementary tables. Genes are given as human symbols even where the study used another organism, and not in the table's order.

Column: pcbi.1000851.s001.xls-Sheet1-SW1
Caption: of connectivity (Fig. 3). A complete list of the BTS pairs is provided in **Protocol S1**  List of BTS pairs SW1 and SW2 are the two molecules comprising a BTS pair in alphabetical order.(0.16 MB XLS)  Click here for additional data file
Genes (382): ABL1, ACE, ADCY2, ADCYAP1, ADIPOQ, AFP, AGT, AGTR1, AGTR2, AKT1, AKT2, ALB, ANGPT1, APAF1, APOA1, APOE, APP, ATF2, ATF3, ATM, AVP, B2M, BAG1, BAK1, BAX, BCAR1, BCKDHA, BCL2, BCL2L1, BCL2L11, BCL6, BDNF, BID, BIRC2, BIRC3, BIRC5, BMP2, BMP4, BMP7, BRAF, BRCA1, CALCA, CASP1, CASP10, CASP3, CASP6, CASP7, CASP8, CASP9, CAT, CAV1, CBL, CCK, CCL11, CCL2, CCL4, CCL5, CCN2, CCNA2, CCND1, CCNE1, CCR5, CD14, CD22, CD28, CD4, CD40, CD40LG, CD44, CD46, CD80, CD86, CD8A, CDC25C, CDC42, CDH1, CDK2, CDK4, CDK6, CDK7, CDK9, CDKN1A, CDKN1B, CDKN2A, CEBPA, CEBPB, CEBPG, CHEK1, CHEK2, CHUK, CIITA, CISH, CNTF, CREB1, CRH, CRK, CRP, CSF1, CSF2, CSF3, CSK, CTLA4, CTNNB1, CXCL12, CXCL2, CXCL8, CXCR3, CXCR4, CYCS, CYP2E1, DAXX, DUSP1, DUSP6, E2F1, EBP, EDN1, EDNRA, EGF, EGFR, EGR1, EIF3M, EIF4E, EIF4EBP1, ELANE, ELK1, ELN, EP300, EPAS1, EPO, EPOR, ERBB2, ESR1, ETS1, F10, F7, FADD, FAS, FASLG, FGF1, FGF2, FGF4, FGF7, FGFR1, FLT1, FN1, FOS, FOSL1, FST, FYN, GAB1, GADD45A, GAL, GATA1, GATA3, GATA4, GDNF, GH1, GHR, GHRH, GHRL, GNAQ, GNRH1, GRB2, GRK2, GSK3B, HAND1, HAND2, HBEGF, HCK, HGF, HIF1A, HMOX1, HNF4A, HRAS, HSPA4, HSPA8, HSPB1, ICAM1, ICOS, IDE, IDO1, IER2, IFNA1, IFNB1, IFNG, IGF1, IGF1R, IGF2, IGFBP1, IGFBP3, IGFBP4, IGFBP5, IKBKB, IL10, IL13, IL15, IL17A, IL18, IL1A, IL1B, IL1R1, IL2, IL2RB, IL3, IL36B, IL4, IL5, IL6, IL7, ILK, INHBA, INS, IQGAP1, IRAK1, IRF1, IRF4, IRF8, IRS1, IRS2, JAK1, JAK2, JAK3, JUN, JUNB, KAT5, KDR, KIT, KITLG, KLK3, KRAS, KSR1, LCK, LCP1, LEP, LEPR, LIF, LYN, MAD1L1, MAP2K1, MAP2K2, MAP2K3, MAP2K4, MAP2K6, MAP2K7, MAP3K1, MAP3K2, MAP3K5, MAPK1, MAPK11, MAPK14, MAPK3, MAPK8, MDM2, MDM4, MET, MIF, MMP14, MMP2, MMP3, MMP9, MSMB, MTOR, MYB, MYC, MYOD1, NFKB1, NFKBIA, NGF, NOS2, NOS3, NPPA, NPPB, NPY, NR2C2, NR3C1, NTF3, OSM, OXT, P2RX7, PAK1, PAK2, PARP1, PAX5, PDPK1, PGF, PIK3CA, PLA2G1B, PLAT, PLAU, PLAUR, PLCG1, PLD2, PML, POMC, PPARA, PPARG, PRDM1, PRKCA, PRKCD, PRKCE, PRL, PSEN1, PSMD9, PTCH1, PTEN, PTGDS, PTGIS, PTGS2, PTH, PTHLH, PTK2, PTK2B, PTPN1, PTPN11, PTPN6, PXN, RAC1, RAD51, RAF1, RARA, RB1, RBL1, RELA, REN, RET, RHOA, RIPK2, RPS6KA2, RPS6KA5, RPS6KB1, S100B, SAG, SCT, SELE, SERPINB2, SERPINE1, SFTPA1, SFTPD, SGK1, SHC1, SHOC2, SMAD2, SMAD3, SMAD4, SMAD5, SMAD7, SOCS3, SOS1, SP1, SPP1, SRC, SREBF1, SRF, SST, STAT1, STAT3, STAT4, STAT5A, STAT6, SYK, TAC1, TBX21, TERF2IP, TGFA, TGFB1, TGFBR2, THBD, THBS1, THPO, TIMP1, TLR2, TLR4, TNC, TNF, TNFRSF11B, TNFRSF1A, TNFSF10, TNFSF11, TP53, TSC2, VCAM1, XIAP

Column: pcbi.1000851.s001.xls-Sheet1-SW2
Genes (241): ADIPOQ, AGT, AGTR1, AGTR2, APP, BAX, BCL2, BCL2L11, BRCA1, CASP10, CASP2, CASP3, CASP8, CBL, CCL2, CCND1, CCNE1, CD4, CD40, CD40LG, CD80, CD86, CD8A, CDC25C, CDK2, CDK4, CDKN1A, CDKN1B, CISH, CNTF, CREB1, CSF1, CSF2, CSF3, CTLA4, CTNNB1, CXCL8, CXCR4, CYCS, CYP2E1, DUSP1, E2F1, EDN1, EGF, EGFR, EGR1, EIF3M, EP300, ERBB2, ETS1, F10, FADD, FAS, FASLG, FGF1, FGF2, FN1, FOS, FOSL1, FYN, GADD45A, GATA2, GATA3, GH1, GHRH, GHRL, GRB2, GSK3B, HAND1, HGF, HMOX1, HRAS, HSPA4, HSPB1, ICAM1, IDO1, IFNA1, IFNB1, IFNG, IGF1, IGF1R, IGFBP1, IGFBP3, IGFBP4, IGFBP5, IL10, IL13, IL15, IL18, IL1A, IL1B, IL1R1, IL2, IL2RB, IL3, IL36B, IL4, IL5, IL6, IL6ST, INHBA, INS, IRF1, IRS2, JAK1, JAK2, JAK3, JUN, KAT5, KIT, KITLG, KLK3, LEP, LIF, LPL, LY96, LYN, MAP2K1, MAP2K2, MAP2K3, MAP2K4, MAP2K6, MAP3K1, MAP3K2, MAP3K5, MAPK1, MAPK14, MAPK3, MAPK8, MDM2, MET, MMP14, MMP2, MMP3, MMP9, MYB, MYC, MYOD1, NFKBIA, NGF, NOS2, NOS3, NPPA, NPY, NR2C2, NR3C1, NTRK2, OSM, PAK1, PAK2, PARP1, PCNA, PDPK1, PIK3CA, PLA2G10, PLA2G1B, PLAT, PLAU, PLAUR, PLCG1, PML, POMC, PPARA, PPARG, PRDM1, PRKCA, PRKCD, PRKCE, PRL, PSMD9, PTEN, PTGDS, PTGIS, PTGS2, PTHLH, PTK2, PTK2B, PTPN11, PTPN6, RAC1, RAF1, RB1, RBL1, RELA, REN, RHOA, RPS6KA2, RPS6KA5, RPS6KB1, SERPINE1, SFTPA1, SGK1, SHC1, SHH, SHOC2, SMAD2, SMAD3, SMAD4, SMAD5, SMAD7, SOCS3, SOS1, SP1, SPI1, SRC, SREBF1, SST, STAT1, STAT3, STAT4, STAT5A, STAT6, SYK, TAC1, TBX21, TERF2IP, TGFA, TGFB1, TGFB2, THBD, THBS1, TIMP2, TLR2, TLR4, TNC, TNF, TNFRSF10B, TNFRSF1A, TNFSF10, TNFSF11, TP53, TP73, TRAF2, TSC2, TYK2, VAV1, VCAM1, VEGFA, VIP, WT1, XIAP

Column: pcbi.1000851.s001.xls-Sheet1-Unnamed_2
Genes (234): AGT, AGTR1, AGTR2, AKT1, ALB, AVP, BCL2L1, BID, BIRC5, CASP3, CASP8, CASP9, CAT, CCNE1, CD22, CD4, CD40, CD40LG, CD80, CD8A, CDK6, CDKN1A, CDKN2A, CEBPA, CHEK2, CIITA, CNTF, CREB1, CRH, CSF1, CSF2, CSF3, CTLA4, CXCL8, CYCS, DUSP1, E2F1, EBP, EGF, EGFR, EGR1, EIF3M, EP300, ERBB2, ETS1, FADD, FAS, FASLG, FGF2, FN1, FOS, FYN, GAB1, GADD45A, GH1, GHR, GHRL, GRB2, GRK2, GSK3B, HAND1, HAND2, HGF, HIF1A, HMOX1, HRAS, HSPB1, ICAM1, ICOS, IER2, IFNA1, IFNG, IGF1, IGF1R, IGF2, IGFBP3, IGFBP4, IL10, IL13, IL15, IL18, IL1A, IL1B, IL1R1, IL2, IL2RB, IL3, IL36B, IL4, IL5, IL6, IL6ST, IL7, INHBA, INS, IRF1, IRS1, IRS2, JAK1, JAK2, JUN, JUNB, KAT5, KDR, KIT, KITLG, KSR1, LCK, LEP, LIF, LPL, LYN, MAP2K1, MAP2K2, MAP2K4, MAP2K6, MAP2K7, MAP3K1, MAP3K5, MAPK1, MAPK14, MAPK3, MAPK8, MDM2, MET, MIF, MMP14, MMP3, MMP9, MTOR, MYC, NFKBIA, NGF, NGFR, NOS2, NOS3, NPPA, NPY, NR2C2, NR3C1, NRG1, OSM, OXT, PAK1, PAK2, PARP1, PCNA, PDPK1, PGF, PIK3CA, PLAT, PLAU, PLAUR, PLCG1, POMC, PPARA, PPARG, PRKCA, PRKCD, PRKCE, PRL, PSEN1, PSMD9, PTEN, PTGIS, PTGS2, PTHLH, PTK2, PTK2B, PTPN11, PTPN6, RAC1, RAF1, RB1, RBL1, REL, RELA, RHOA, RIPK2, RPS6KB1, S100B, SAG, SERPINE1, SFTPA1, SHC1, SHH, SHOC2, SKP2, SLC12A9, SLC2A4, SLPI, SMAD2, SMAD3, SMAD4, SMAD5, SMAD7, SOCS3, SOS1, SP1, SPI1, SPP1, SRC, SREBF1, SST, STAT1, STAT3, STAT4, STAT5A, STAT6, TAC1, TBX21, TERF2IP, TERT, TGFA, TGFB1, THBD, THBS1, THPO, TLR2, TLR4, TNC, TNF, TNFRSF11B, TNFRSF1A, TNFSF10, TP53, TRAF2, TRAF3, TSC2, VAV1, VCAM1, VEGFA, VIP, XIAP

Column: pcbi.1000851.s001.xls-Sheet1-Unnamed_3
Genes (209): AKT1, ALB, ANGPT1, ANGPT2, APP, B2M, BCL2, BCL2L1, BIRC2, BRAF, CASP4, CAV1, CCL2, CCN2, CCNA2, CD40, CD40LG, CD80, CD86, CDC25C, CDKN1A, CDKN2A, CHEK2, CIITA, CISH, CREB1, CSF1, CSF2, CXCL12, CXCL8, CXCR3, CXCR4, CYCS, EBP, EDN1, EGF, EGFR, EGR1, EP300, ERBB2, ETS1, FAS, FASLG, FGF2, FN1, FOS, FOSL1, GADD45A, GATA3, GDNF, GHRL, GRB2, GSK3B, HGF, HIF1A, HNF4A, HRAS, HSPA4, ICAM1, IDE, IDO1, IFNA1, IFNG, IGF1, IGFBP1, IGFBP3, IGFBP4, IL10, IL13, IL15, IL18, IL1A, IL1B, IL1R1, IL2, IL36B, IL4, IL5, IL6, IL7, INS, IRAK1, IRF3, IRS1, IRS2, JAK2, JAK3, JUN, JUNB, KAT5, KDR, KIT, KITLG, KLK3, LCP1, LEP, LIF, LYN, MAD1L1, MAP2K1, MAP2K2, MAP2K3, MAP2K4, MAP2K6, MAP3K1, MAP3K11, MAP3K5, MAPK1, MAPK14, MAPK3, MAPK8, MDM2, MET, MIF, MMP12, MMP14, MMP3, MMP9, MYB, MYC, MYOD1, NFKBIA, NGF, NOS2, NOS3, NPPA, NR3C1, OSM, PAK1, PAK2, PARP1, PDPK1, PLAT, PLAU, PLAUR, PLCG1, PML, POMC, PPARA, PPARG, PRKCA, PRKCD, PRL, PSEN1, PTEN, PTGDS, PTGS2, PTHLH, PTK2, PTK2B, PTPN11, PTPN6, RAC1, RAF1, RB1, RELA, RHOA, RPS6KA1, RPS6KB1, S100B, SCT, SERPINE1, SFTPA1, SHC1, SLC12A9, SLC2A4, SMAD2, SMAD3, SMAD5, SMAD7, SOCS3, SOS1, SP1, SPP1, SRC, SREBF1, SST, STAT1, STAT3, STAT5A, STAT6, TAC1, TBX21, TERF2IP, TERT, TGFA, TGFB1, TGFB3, THBD, THBS1, THPO, TIMP1, TLR2, TLR4, TNC, TNF, TNFRSF10B, TNFRSF1A, TNFSF10, TNFSF11, TP53, TP73, TRAF2, TRAF3, TSC2, VCAM1, VEGFA, VIP, XIAP

Column: pcbi.1000851.s001.xls-Sheet1-Unnamed_4
Genes (210): ALB, BAX, BCL2, BCL2L11, BIRC3, BIRC5, BRCA1, CASP3, CASP7, CASP8, CCL11, CCL5, CCN2, CCND1, CD40LG, CD46, CD80, CD86, CDH1, CDK2, CDKN1A, CDKN1B, CIITA, CISH, CSF1, CSF2, CTLA4, CXCL8, CXCR4, DAXX, DUSP1, EDN1, EGF, EGR1, EIF3M, EP300, EPO, ERBB2, ESR1, FAS, FASLG, FGF1, FGF2, FN1, FOS, GAB1, GATA3, GATA4, GH1, GHRL, GSK3B, HGF, HIF1A, HRAS, HSPA4, HSPB1, ICAM1, IDO1, IFNG, IGF1, IGF2, IGFBP3, IGFBP4, IGFBP5, IL10, IL13, IL15, IL18, IL1A, IL1B, IL1R1, IL2, IL2RB, IL3, IL36B, IL4, IL5, IL6, INHBA, INS, IRF1, IRS2, JAK1, JAK2, JUN, KAT5, KDR, KIT, KITLG, KLK3, LCK, LEP, LIF, LPL, MAD1L1, MAP2K1, MAP2K3, MAP2K4, MAP2K7, MAP3K1, MAP3K2, MAP3K5, MAPK1, MAPK14, MAPK3, MAPK8, MDM2, MET, MMP14, MMP9, MTOR, MYB, MYC, MYOD1, NFKB1, NFKBIA, NGF, NOS2, NOS3, NPPA, NPY, NR2C2, NR3C1, NRG1, NTF3, OXT, PAK1, PAK2, PARP1, PGF, PLA2G1B, PLAU, PLAUR, PLD2, PML, POMC, PPARA, PPARG, PRKCA, PRKCD, PRKCE, PRL, PSEN1, PSMD9, PTEN, PTGIS, PTGS2, PTK2, PTK2B, PTPN11, PTPN6, RAC1, RAF1, RARA, RB1, RELA, RELB, REN, RET, RHOA, RIPK2, RPS6KA2, RPS6KB1, RUNX2, S100B, SAA2, SCT, SELL, SFTPA1, SHC1, SLC2A4, SMAD2, SMAD3, SMAD4, SMAD7, SOCS3, SOS1, SPP1, SRC, SREBF1, SST, STAT1, STAT3, STAT4, STAT5A, TAC1, TBX21, TERF2IP, TGFA, TGFB1, THBD, THBS1, THPO, TIMP2, TLR2, TLR4, TNF, TNFRSF11B, TNFRSF1A, TNFSF10, TNFSF11, TNPO1, TP53, TP73, TRAF2, TRAF3, VCAM1, VEGFA, VIP, WASL

Column: pcbi.1000851.s001.xls-Sheet1-Unnamed_5
Genes (197): AVP, BCAR1, BID, BRAF, BRCA1, CALCA, CASP8, CASP9, CCL2, CCND1, CD80, CD86, CDC42, CDK2, CDK4, CDKN1A, CDKN2A, CIITA, CSF2, CSF3, CTLA4, CXCL8, DUSP1, EDN1, EGF, EGFR, EGR1, EP300, EPAS1, EPO, ERBB2, ETS1, FADD, FGF1, FGF2, FN1, FOS, GAB1, GATA3, GH1, GHRH, GHRL, GNAQ, GSK3B, HAND1, HGF, HIF1A, HMOX1, HRAS, HSPA4, HSPB1, ICAM1, IDO1, IFNA1, IFNG, IGF1, IGFBP1, IGFBP4, IL10, IL13, IL15, IL18, IL1A, IL1B, IL1R1, IL2, IL2RB, IL3, IL36B, IL4, IL5, IL6, IL7, ILK, INHBA, INS, IQGAP1, IRF1, IRS1, IRS2, JAK1, JAK2, JAK3, JUN, KAT5, KIT, KITLG, KLK3, LEP, LIF, LYN, MAD1L1, MAP2K1, MAP2K2, MAP2K4, MAP2K6, MAP3K1, MAP3K5, MAPK1, MAPK14, MAPK3, MAPK8, MDM2, MET, MMP9, MYB, MYC, NFKBIA, NGF, NOS2, NOS3, NPPA, NPPB, NR3C1, NTRK1, PAK1, PAK2, PARP1, PCNA, PDPK1, PGF, PIK3CA, PLA2G1B, PLAT, PLAU, PLAUR, PLD2, POMC, PPARA, PPARG, PRDM1, PRKCA, PRKCD, PRKCE, PRL, PSMD9, PTEN, PTGIS, PTGS2, PTK2, PTK2B, PTPN1, PTPN11, PTPN6, RAC1, RAF1, RARA, RB1, RELA, RHOA, RPS6KA3, RPS6KB1, SAG, SELE, SERPINE1, SFTPA1, SHC1, SLC12A9, SLC2A4, SMAD2, SMAD3, SMAD4, SMAD5, SMAD7, SOCS3, SP1, SPP1, SRC, SREBF1, STAT1, STAT3, STAT5A, STAT6, TBX21, TGFA, TGFB1, THBS1, THPO, TLR2, TLR4, TNF, TNFRSF10B, TNFRSF11B, TNFRSF1A, TNFSF10, TNFSF11, TNIP1, TNPO1, TP53, TP73, TRAF6, TSC2, TYK2, VCAM1, VEGFA, VIP, XIAP

Column: pcbi.1000851.s001.xls-Sheet1-Unnamed_6
Genes (194): BCAR1, BCL2, BIRC2, CASP1, CASP10, CASP3, CASP9, CCL2, CCND1, CD40, CD86, CDC25C, CDC42, CDK2, CDK6, CDK9, CDKN1A, CEBPA, CIITA, CISH, CNTF, CSF3, CTLA4, CTNNB1, CXCL8, DUSP1, E2F1, EDN1, EGF, EGFR, EGR1, ESR1, FAS, FGF2, FN1, FOS, FYN, GADD45A, GH1, GHR, GHRL, GNRH1, GRB2, GSK3B, HAND1, HAND2, HBEGF, HGF, HIF1A, HMOX1, HNF1A, HRAS, ICAM1, IDO1, IFNA1, IFNG, IGF1, IGF2, IGFBP5, IL10, IL13, IL15, IL18, IL1A, IL1B, IL1R1, IL2, IL2RB, IL3, IL36B, IL4, IL5, IL6, INHBA, INS, IRF1, IRS1, IRS2, JAK1, JAK2, JUN, JUNB, KAT5, KITLG, LCK, LCP1, LEP, LIF, MAD1L1, MAP2K1, MAP2K2, MAP2K4, MAP2K6, MAP3K1, MAP3K5, MAPK1, MAPK14, MAPK3, MAPK8, MDM2, MET, MIF, MMP14, MMP9, MYC, MYOD1, NFKB1, NFKBIA, NGF, NOS2, NOS3, NPPA, NPPB, NR3C1, NTF3, NTRK1, NTRK2, OXT, PAK1, PARP1, PDPK1, PLA2G10, PLA2G1B, PLAU, PLAUR, PML, POMC, PPARA, PPARG, PRKCA, PRKCD, PRL, PSMD9, PTEN, PTGIS, PTGS2, PTK2, PTK2B, PTPN11, PTPN6, RAC1, RAF1, RB1, RBL1, RBL2, RELB, RHOA, RIPK2, RPS6KA2, RPS6KB1, SCT, SELE, SELL, SERPINE1, SFTPA1, SHC1, SHOC2, SLC12A9, SLC2A4, SLPI, SMAD7, SOCS3, SP1, SPP1, SRC, SREBF1, SST, STAT1, STAT3, STAT4, STAT5A, STAT6, SYK, TERF2IP, TGFB1, THBD, TLR2, TLR4, TNC, TNF, TNFRSF11B, TNFRSF1A, TNFSF10, TNFSF11, TNIP1, TNPO1, TP53, TP73, TRAF2, TRAF3, TRAF6, TSC2, TYK2, VEGFA

Column: pcbi.1000851.s001.xls-Sheet1-Unnamed_7
Genes (192): BCL2, BCL2L1, BIRC3, CASP10, CASP3, CASP7, CCL5, CCR5, CDC42, CDKN1A, CDKN2A, CEBPA, CIITA, CREB1, CSF1, CSF2, CTLA4, CTNNB1, CUL1, CXCL8, CXCR3, CYCS, EBP, EDN1, EGF, EGFR, EGR1, ELK1, EP300, FADD, FAS, FASLG, FGF2, FN1, FOS, GATA3, GHRL, GNAQ, GRB2, GSK3B, HAND2, HGF, HIF1A, HMOX1, HRAS, HSPA4, HSPB1, ICAM1, ICOS, IDE, IDO1, IFNG, IGF1, IGF1R, IGFBP1, IL10, IL13, IL15, IL17A, IL18, IL1A, IL1B, IL1R1, IL2, IL2RB, IL3, IL36B, IL4, IL5, IL6, ILK, INS, IRF1, IRS1, IRS2, JAK1, JAK3, JUN, KAT5, KITLG, LCK, LCP1, LEP, LYN, MAD1L1, MAP2K1, MAP2K2, MAP2K4, MAP2K6, MAP2K7, MAP3K1, MAP3K5, MAPK1, MAPK14, MAPK3, MAPK8, MDM2, MIF, MMP14, MMP9, MSMB, MYC, MYOG, NFKBIA, NGF, NOS2, NOS3, NPPA, NPY, NR3C1, NTRK2, OSM, PAK1, PARP1, PDPK1, PLA2G1B, PLAT, PLAU, PLAUR, PLCG1, PML, POMC, PPARA, PPARG, PRKCA, PRKCD, PRKCE, PRL, PSEN1, PTEN, PTGIS, PTGS2, PTK2, PTK2B, PTPN11, PTPN6, RAC1, RAF1, RAPGEF1, RB1, RBL1, RELA, REN, RHOA, RIPK2, RPS6KB1, S100B, SERPINE1, SFTPA1, SHC1, SLPI, SMAD2, SMAD3, SMAD7, SOCS3, SOS1, SP1, SRC, SREBF1, SST, STAT1, STAT3, STAT5A, STAT6, SYK, TAC1, TBX21, TERF2IP, TGFA, TGFB1, THBD, THBS1, THPO, TLR2, TLR4, TNC, TNF, TNFRSF1A, TNFSF10, TNFSF11, TNPO1, TP53, TP73, TRAF2, TRAF3, TSC2, TYK2, VAV1, VCAM1, VEGFA, VIP, WT1

Column: pcbi.1000851.s001.xls-Sheet1-Unnamed_8
Genes (185): BCL2L1, BDNF, CASP7, CASP8, CCL2, CCND1, CD4, CDK2, CDKN1B, CDKN2A, CEBPB, CREB1, CSF1, CSF2, CTLA4, CUL1, CXCL8, CXCR3, CXCR4, CYP2E1, EBP, EGF, EGFR, EGR1, EP300, FADD, FAS, FASLG, FGF2, FN1, FOS, FOSL1, GAL, GH1, GNRH1, GSK3B, HAND2, HGF, HIF1A, HSPA4, HSPB1, ICAM1, IDO1, IFNA1, IFNG, IGF1, IGF1R, IGFBP1, IGFBP3, IL10, IL13, IL15, IL18, IL1B, IL1R1, IL2, IL3, IL36B, IL4, IL5, IL6, IL7, INHBA, INS, IRF1, IRS1, IRS2, JAK1, JUN, KAT5, KITLG, KNG1, LCK, LEF1, LEP, LIF, LPL, LYN, MAP2K1, MAP2K2, MAP2K4, MAP2K6, MAP2K7, MAP3K1, MAP3K5, MAPK1, MAPK14, MAPK3, MAPK8, MET, MMP14, MMP9, MSMB, MYC, NFKBIA, NGF, NOS2, NOS3, NPPA, NPY, NR2C2, NR3C1, OSM, PAK1, PARP1, PCNA, PGF, PIK3CA, PLAU, PLAUR, PLD2, PML, POMC, PPARA, PPARG, PRKCA, PRKCD, PRKCE, PRL, PTEN, PTGS2, PTH, PTK2, PTK2B, PTPN11, PTPN6, RAC1, RAF1, RAPGEF1, RB1, RELA, RET, RHOA, RPS6KB1, S100B, SAG, SELE, SELL, SERPINE1, SFTPA1, SGK1, SHC1, SLPI, SMAD2, SMAD3, SMAD7, SOCS3, SOS1, SP1, SPP1, SRC, SST, STAT1, STAT3, STAT4, STAT5A, STAT6, TAC1, TERF2IP, TERT, TGFA, TGFB1, THBD, THBS1, THPO, TIMP1, TLR2, TLR4, TNC, TNF, TNFRSF1A, TNFRSF1B, TNFSF10, TNFSF11, TP53, TP73, TRAF2, TRAF3, TSC2, TYK2, VCAM1, VEGFA, VIP, WEE1, XIAP

Column: pcbi.1000851.s001.xls-Sheet1-Unnamed_9
Genes (171): BIRC2, BRAF, CASP8, CASP9, CAV1, CCL11, CD40, CD8A, CDK4, CDKN2A, CEBPB, CISH, CSF2, CTLA4, CXCL8, CYCS, DUSP1, E2F1, EBP, EGF, EGR1, EP300, ERBB2, FAS, FASLG, FGF2, FGFR1, FN1, GADD45A, GATA3, GH1, GNRH1, GSK3B, HAND2, HCK, HGF, HMOX1, HRAS, HSPA4, ICAM1, IDO1, IFNA1, IFNB1, IFNG, IGF1, IGF1R, IGFBP4, IGFBP5, IL10, IL13, IL15, IL18, IL1B, IL1R1, IL2, IL2RB, IL3, IL36B, IL4, IL5, IL6, IL7, INHBA, INS, IRF1, IRS1, IRS2, JAK1, JAK2, JUN, KDR, KLK3, KNG1, KSR1, LEP, LIF, LPL, LYN, MAP2K1, MAP2K2, MAP2K3, MAP2K7, MAP3K1, MAP3K5, MAPK1, MAPK14, MAPK3, MAPK8, MDM2, MMP14, MMP9, MYB, MYC, MYOD1, NFKB1, NFKBIA, NGF, NOS2, NOS3, NPPA, NPY, NR2C2, NR3C1, OSM, PAK1, PARP1, PDPK1, PLAT, PLAU, PLAUR, PLD2, PML, POMC, PPARA, PPARG, PRKCA, PRL, PSMD9, PTEN, PTGIS, PTGS2, PTK2, PTK2B, PTPN11, PTPN6, RAC1, RAF1, RB1, RHOA, RPS6KA2, SAG, SELE, SELL, SERPINE1, SFTPA1, SHC1, SLPI, SMAD3, SMAD7, SNAP23, SOCS3, SP1, SPP1, SRC, STAT1, STAT3, STAT5A, STAT6, TAC1, TERF2IP, TGFA, TGFB1, TGFBR2, THBD, THPO, TLR2, TLR4, TNF, TNFRSF11B, TNFRSF1A, TNFSF10, TNFSF11, TP53, TP73, TRAF2, TRAF6, TSC2, VAV1, VCAM1, VEGFA, VIP

Column: pcbi.1000851.s001.xls-Sheet1-Unnamed_10
Genes (168): BIRC3, BRCA1, CASP9, CCL2, CCN2, CCND1, CD28, CDC25C, CDKN1A, CEBPA, CEBPB, CISH, CSF1, CTLA4, CXCL8, DAXX, DUSP1, EBP, EDN1, EGFR, EP300, ESR1, FAS, FASLG, FGF1, FGF2, FN1, FOS, GH1, GHRL, GRB2, GSK3B, HGF, HIF1A, HRAS, HSPA4, IDO1, IFNA1, IFNG, IGF1R, IGFBP1, IGFBP5, IL10, IL13, IL15, IL18, IL1A, IL1B, IL1R1, IL2, IL2RB, IL3, IL36B, IL4, IL5, IL6, INHBA, INS, IRF1, IRS1, IRS2, JAK1, JAK2, JAK3, JUN, KIT, LCP1, LEP, LIF, LPL, MAP2K1, MAP2K2, MAP2K4, MAP2K6, MAP3K1, MAP3K5, MAPK1, MAPK14, MAPK3, MAPK8, MET, MMP9, MYC, NFKBIA, NGF, NPPA, NPPB, NPY, NR1H3, NR2C2, NR3C1, NRG1, OSM, PAK1, PARP1, PLA2G10, PLA2G1B, PLAT, PLAU, PLAUR, PML, POMC, PPARA, PPARG, PRKCA, PRKCD, PRL, PSEN1, PSMD9, PTEN, PTGIS, PTGS2, PTH, PTK2, PTK2B, PTPN11, PTPN6, RAC1, RAF1, RB1, RBL2, REN, RHOA, RIPK2, RPS6KA3, RPS6KA5, SELL, SERPINE1, SFTPA1, SGK1, SHC1, SLC12A9, SMAD2, SMAD7, SOCS3, SOS1, SPP1, SRC, SREBF1, SST, STAT1, STAT3, STAT4, STAT5A, STAT6, SYK, TBX21, TERF2IP, TGFA, TGFB1, THBD, THBS1, THPO, TIMP2, TLR2, TLR4, TNF, TNFRSF1A, TNFSF10, TNFSF11, TNIP1, TP53, TP73, TRAF2, TSC2, TYK2, VCAM1, VEGFA
